Paper: PMC10687032
Source: Rummagene, which extracts columns of genes from supplementary tables. Genes are given as human symbols even where the study used another organism, and not in the table's order.

Column: 41419_2023_6304_MOESM7_ESM.xlsx-Sheet1-Gene_names
Caption: eluted with 0.1% formic acid for 5 min before final mass spectrometry (Supplementary Table **2**)  Supplementary Table 2
Genes (286): HSP90AB1, STAU1, MYH9, KIF21A, GARS1, PDCD2L, SYNCRIP, NPEPPS, SNRPE, ARHGEF12, EIF6, TRAF1, DHX30, RPS15A, FASN, EIF4A2, EIF4A3, ADH5, DHX16, SDHB, NMD3, RO60, NME7, UTP14A, SARS1, GRWD1, EEF1A1, PRDX4, DENR, ILDR1, PRPS2, PPP1CA, RPL9, POLRMT, SLC25A11, NXF1, DCAF7, GSPT1, SAMHD1, TARS2, PSMD8, CPSF3, PBXIP1, PABPC4, UBA52, SLTM, YWHAB, GTPBP1, ILF3, RFC4, CAMK2D, PRDX6, EWSR1, C8orf33, CDK1, PAIP1, GAR1, SLC25A13, IPO7, PRPF19, ECT2, JUP, CBX2, STRAP, NOC3L, LSM14A, MCTS1, CCT4, PPP2CB, EIF3G, USP16, KRI1, FAU, ARCN1, ABCD3, H3C15, PPIA, HNRNPDL, NSMCE3, FXR2, MGST3, HCFC1, XRN2, TUBA1B, EIF3L, MRTO4, MARK3, CCT2, YWHAG, RPS24, SND1, CKB, C1orf35, CORO1C, NOL11, PCDHGB3, SRSF9, NME1, SMC3, LUC7L2, ATP6V0A2, PES1, GANAB, PDIA4, MTDH, DDX24, HELLS, NOP58, DNAJC13, VCL, ALKBH5, MRPS23, VDAC2, FARSA, CCNB1, TRIM26, SNU13, RPL27A, RNF220, MOGS, LMNB2, SLC25A5, PRKACA, PSMF1, LAS1L, CLIC1, RPL21, CS, DNAJC8, GTF3C1, ZNF346, SSBP1, LDHB, AMDHD2, RECK, RPS11, ZCCHC3, TUBG1, PGAM5, TRMT6, UPF1, GPBP1, PPP2R5D, YARS1, STIP1, RPP30, SRSF5, YTHDC2, NOL10, CSRP2, PAICS, SF1, DHX9, RAVER1, TUFM, RPS13, RNMT, EMG1, TUBB4B, EIF5AL1, PPP2R2D, TRA2B, SSRP1, DDX54, TIMM50, PPP3CB, RBM25, RPS26, NGDN, CBLN4, KPNA2, LSM12, PCMT1, RPP38, CPSF1, ETFA, DDX55, DDX39A, UTP3, RPL29, VN1R5, PWP1, DDB1, ANXA5, MAPK7, TUBA1A, PHF6, PRKRA, WDR43, BYSL, GTF3C5, MYH10, MAGOH, EIF3E, THRAP3, NOC2L, ELAVL2, NOC4L, TRAF6, BOP1, RCN2, PPA1, BMS1, SLC25A3, TRAM1, ILF2, SNW1, RRP1B, CMTR1, RIOX2, UBAP2, PSMD1, MYL6, GMPS, EIF3F, PKM, SPATS2L, RRBP1, ABCF1, KPNA1, HNRNPA2B1, ATAD3B, RPLP2, HNRNPA3, ANKRD30B, DARS1, RPL23A, ZFR, FARS2, PCBP3, EIF4B, NTHL1, PPIL2, DNAJA2, LSM14B, RPS3, TWNK, RBMS1, AIMP2, SAMM50, YTHDC1, TMEM121, SRP72, TRAP1, DCTN2, MRPS27, TMEM131, NARS1, MRPL10, ACLY, H2AC1, MCM7, GEMIN4, API5, KIF23, FAM120C, MCM3, SPATA7, HSPH1, RBM4B, ATAD3A, G3BP2, TOP3B, HNRNPL, KLHL12, ATP6AP1, PIP5K1A, DIMT1, EIF2AK2, NOP14, HSPA5, PTBP2, TMEM200C, ETF1, CA2, RDX, PSMB2, ATP5F1C, PTMA, ATP5F1B, FHL1, IMP3, YTHDF1, PDIA3, MTHFD1L, USP27X
